Source: Rummagene, which extracts columns of genes from supplementary tables. Genes are given as human symbols even where the study used another organism, and not in the table's order.

Genes (30): ABCA5, ABCB5, ANKS1B, ARHGEF26, ATAD2B, CALML3, CAP1, CHD1, CLYBL, DDX43, DNM3, ETAA1, FBXL4, FER1L6, FHDC1, FHIT, GRIK2, IL22RA1, KIZ, LHX5, LIN7A, MAGI2, NPAS3, NXN, PARP9, PTPRD, RANBP3L, SCD5, SLC11A2, UBTD2
Column: pone.0086409.s001.doc-0-Gene_location_Nearest_genea
Caption: the selected markers, primers and PCR profiles are reported in Text S1 and in **Table S1**  Description of the genotyped autosomal (CFA) and Y-linked (CFAY) microsatellites (STR), Amelogenin and β-defensin CBD103 ( K -locus) genes, and the hypervariable part of the mtDNA control-region (mtDNA CR1). (DOC)  Click here for additional data file

Paper: PMC3899229
